Source: Rummagene, which extracts columns of genes from supplementary tables. Genes are given as human symbols even where the study used another organism, and not in the table's order.

Genes (2167): AADAC ABCA1 ABCG1 ABL2 ACAT1 ACAT2 ACE ACE2 ACER3 ACKR1 ACKR2 ACKR3 ACOD1 ACOT12 ACOX1 ACSL1 ACSL4 ACTA2 ACTC1 ACTL6A ACTR2 ACVR1 ACVR1C ACVR2B ACVRL1 ADAM10 ADAM12 ADAM15 ADAM9 ADAMTS12 ADAMTS13 ADAMTS18 ADAMTS5 ADAMTS9 ADAMTSL2 ADCY1 ADCY2 ADCY6 ADCYAP1 ADGRE2 ADIPOQ ADM ADORA1 ADORA2A ADORA2B ADORA3 ADRA1A ADRA1B ADRA1D ADRA2B ADRB1 ADRB2 ADRB3 AEBP1 AFAP1 AFM AGER AGGF1 AGK AGT AGTR1 AHNAK AHR AIF1 AIM2 AIP AIRE AKAP1 AKIP1 AKR1B1 AKT1 AKT2 ALB ALDH1A2 ALDH2 ALKBH5 ALOX15 ALOX5 ALPL ALYREF AMBN AMBRA1 AMD1 AMER1 AMOT AMOTL1 AMOTL2 ANG ANGPT1 ANGPTL2 ANGPTL3 ANKH ANKS6 ANP32E ANTXR1 ANTXR2 ANXA1 ANXA2 ANXA5 ANXA6 AP1M1 AP2A2 APC APH1A API5 APLN APLNR APOA1 APOC1 APOE APOM APP AQP1 AR ARG2 ARHGAP1 ARHGAP11A ARHGAP26 ARHGAP31 ARHGAP5 ARHGDIG ARHGEF11 ARHGEF12 ARHGEF2 ARHGEF7 ARID1A ARL13B ARL3 ARL6IP1 ARMC10 ARNT ARRB1 ARRB2 ARSA ASAH1 ASXL2 ATAD2 ATF1 ATF2 ATF3 ATG5 ATG7 ATIC ATM ATN1 ATOH8 ATOX1 ATP2A2 ATP2B2 ATP5IF1 ATP6AP2 ATP6V0A1 ATP6V1C2 ATP8A2 ATXN2 AURKA AURKB AVP AXIN1 AXL AZGP1 B2M B4GALNT1 BACE1 BACH1 BAG1 BAG2 BAG6 BAHCC1 BAIAP2L1 BANP BAP1 BCAP31 BCAR1 BCAS2 BCL11B BCL2 BCL2L1 BCL2L11 BCL2L12 BCL2L2-PABPN1 BCL6 BCLAF1 BCOR BCR BDKRB1 BDKRB2 BDNF BECN1 BEST4 BGLAP BGN BHLHE40 BIRC5 BIRC6 BLACAT1 BLK BLM BMAL2 BMI1 BMP10 BMP2 BMP4 BMP6 BMP7 BMPR1A BMPR1B BNIP3L BOP1 BPIFB1 BRAF BRCA1 BRCA2 BRD2 BRIP1 BRPF1 BSCL2 BSG BTG2 BTK BTRC BUB3 BUD31 C1QA C1QBP C1QTNF1 C1QTNF6 C3 C5 C5AR1 C8orf76 C9 CABLES1 CACNA1A CACNA1C CALB1 CALCA CALCB CALCOCO1 CALCR CALR CAMKK2 CAMP CANX CAPN2 CAPN6 CARM1 CASP4 CASP8 CASP8AP2 CASR CAT CAV1 CAVIN1 CBFB CBLB CBLC CBX7 CBX8 CCAR2 CCDC12 CCDC62 CCDC88C CCL11 CCL2 CCL21 CCL3 CCL3L1 CCL4 CCM2 CCN1 CCN2 CCN3 CCN5 CCNA2 CCND1 CCND2 CCND3 CCNDBP1 CCNH CCNT1 CCR1 CCR2 CCR3 CCT5 CD14 CD151 CD200R1 CD274 CD28 CD300LF CD5L CD72 CDC20 CDC25B CDC42 CDC42BPB CDC73 CDCA2 CDCP1 CDH1 CDH13 CDH17 CDH2 CDHR1 CDK1 CDK20 CDK5 CDK5R1 CDK9 CDKN1A CDKN2A CDKN2AIP CDON CDT1 CDX2 CEACAM1 CEBPA CEBPD CEBPE CEL CELA1 CELA2A CELA3B CELF1 CELF2 CERS2 CERS3 CERS4 CERT1 CETP CFB CFLAR CGA CGGBP1 CHADL CHCHD2 CHD1L CHD4 CHIA CHIT1 CHRM4 CHRNA4 CHRNA7 CIC CIDEC CIITA CINP CIP2A CISH CKAP4 CKLF CLCA2 CLCN3 CLCN5 CLDN2 CLDN7 CLEC11A CLEC4A CLIC4 CLN3 CLOCK CLTC CLU CLUH CMTM3 CMTR1 CNBP CNOT3 CNOT6 CNOT6L CNOT7 CNR1 CNR2 CNTF COL1A1 COL1A2 COL3A1 COL4A1 COL4A3 COL7A1 COL9A1 COLQ COP1 COPS3 COPS5 COPS6 COPS7A COPS8 CORO6 COX6A2 COXFA4L2 CRADD CREB1 CREM CRH CRISP3 CRP CRTAP CRYAB CSDE1 CSF1 CSF2RA CSF2RB CSF3 CSNK1A1 CSNK1E CSNK2A1 CSNK2B CST5 CST7 CTBP1 CTBP2 CTCF CTDSP1 CTF1 CTH CTNNAL1 CTNNB1 CTNNBIP1 CTNND1 CTPS1 CTSB CTSG CTSK CTSS CUL3 CUL4A CUL4B CUL9 CUX1 CX3CL1 CX3CR1 CXCL12 CXCL16 CXCL8 CXCR1 CXCR3 CXCR4 CXXC1 CXXC4 CYB561A3 CYBB CYGB CYLD CYP19A1 CYP1A1 CYP27A1 CYP27B1 CYP2C9 CYP2E1 CYP4A11 CYP4F2 CYP4V2 CYP8B1 CYRIA CYRIB DAAM1 DAB2 DAB2IP DACH1 DACH2 DACT3 DAG1 DAPK3 DAXX DCLK1 DCN DDB2 DDIT3 DDR1 DDR2 DDX24 DDX5 DEF6 DES DGKH DHCR24 DHODH DHX29 DHX8 DHX9 DIABLO DICER1 DIO3 DIRAS2 DIRAS3 DKC1 DKK1 DKK2 DLL1 DMD DMP1 DMTF1 DNAJA4 DNAJB4 DNAJB6 DNASE1L3 DNM1 DNM2 DNM3 DNMT3A DNMT3B DPH1 DPP4 DPP9 DPY30 DPYSL2 DRD1 DRD2 DROSHA DSG2 DSP DSTYK DUOX2 DUSP1 DUSP11 DYNLRB1 DYRK1A DYSF E2F1 E2F3 E2F5 EBF1 EBI3 ECM1 ECT2 EDN3 EDNRA EEF1G EEF2K EFEMP1 EFHD2 EFNA1 EFNA5 EGF EGFR EGLN1 EGR2 EGR3 EHD1 EHF EHMT2 EID2 EIF2A EIF2AK3 EIF2B1 EIF2B5 EIF2S1 EIF3E EIF3I EIF4EBP1 EIF4G2 EIF4H EIF5A EIF6 ELANE ELAVL1 ELAVL2 ELF4 ELK3 ELK4 ELL ELOA ELOVL3 ELP1 EN1 ENG ENKUR ENPP1 ENTPD2 EPCAM EPHA2 EPHB1 EPHB4 EPO EPOR ERBB2 ERBB3 ERBB4 ERBIN EREG ERG ERO1A ESR1 ESR2 ETV2 ETV3 ETV4 ETV5 EXOC3L1 EXOC6B EXOSC3 EZH2 EZR F10 F2R F2RL1 F3 F7 FA2H FABP3 FADD FAM3B FANCA FANCD2 FAS FASLG FAT1 FBF1 FBN1 FBXL12 FBXL17 FBXL20 FBXO22 FBXO31 FBXO4 FBXW7 FDX1 FECH FFAR1 FGF1 FGF19 FGF2 FGF21 FGF4 FGF7 FGF8 FGFR1 FGFR2 FGFR3 FGFR4 FGL1 FH FHL2 FKBP1A FKBP5 FKBPL FLI1 FLNA FLOT1 FLT1 FLT3 FMR1 FN1 FNDC3B FNDC5 FOS FOSL1 FOSL2 FOXA1 FOXA2 FOXC1 FOXD1 FOXF1 FOXF2 FOXG1 FOXK2 FOXL1 FOXO1 FOXO3 FOXO4 FOXP1 FOXP3 FOXP4 FOXQ1 FPR2 FRMD6 FSCN1 FSHB FSTL3 FTMT FTO FUS FXYD5 FZD7 FZD8 FZR1 GABBR1 GABPA GADD45B GALR1 GALR2 GAP43 GAPDH GART GAS2L3 GAS6 GAS7 GATA1 GATA2 GATA3 GATA4 GATA6 GBP2 GBP3 GCG GCH1 GDF10 GDF11 GDF15 GDF2 GDF9 GDNF GFAP GFPT1 GFPT2 GH1 GHR GHRH GHRL GIP GIPC1 GJA1 GJC1 GLA GLB1 GLI1 GLI2 GLIPR2 GLIS1 GLUD1 GNA11 GNA12 GNA15 GNAI2 GNAI3 GNAS GNB1 GNB2 GNG2 GNG7 GNL1 GNL3 GNL3L GNLY GOLM1 GPBAR1 GPC3 GPC6 GPD1 GPD1L GPI GPLD1 GPNMB GPR174 GPR35 GPR39 GPRC6A GPS2 GPX1 GRIN1 GRIN2A GRK2 GRM5 GRN GRP GRPR GSDMB GSK3A GSK3B GSN GSTO1 GSTP1 GTF2I GTPBP4 H1-2 H2AX H2AZ1 HAS2 HAS3 HASPIN HAVCR1 HAVCR2 HBB HBEGF HBP1 HDAC1 HDAC2 HDAC3 HDAC4 HDAC6 HDAC7 HDAC8 HDAC9 HDGF HDLBP HECTD2 HERC3 HES1 HES6 HEXIM1 HEY1 HEYL HFE HHEX HIC1 HIF1A HIPK2 HJURP HLF HLTF HMGA1 HMGA2 HMGB2 HMMR HMOX1 HNF1B HNF4A HNRNPAB HNRNPD HNRNPK HNRNPLL HNRNPR HNRNPU HOXA10 HOXA11 HOXA3 HOXA4 HOXA5 HOXA7 HOXA9 HOXB13 HOXB7 HOXB8 HOXB9 HOXD10 HOXD13 HOXD3 HPGD HRAS HS6ST2 HSD11B1 HSD11B2 HSF1 HSP90AA1 HSPA4 HSPA9 HSPB1 HSPB2 HSPB3 HSPB6 HSPB8 HTATIP2 HTR1A HTR2B HTT HYAL1 IBSP IBTK ICAM1 ICMT ID1 ID2 ID3 ID4 IDH1 IDH2 IER3IP1 IFI16 IFI30 IFNA4 IFNB1 IFNG IFNL2 IFRD1 IGF1 IGF2 IGF2BP2 IGFBP1 IGFBP3 IGFBP5 IGFBP7 IGK IKBKB IKZF1 IKZF2 IL10 IL10RA IL11 IL11RA IL12B IL13 IL13RA2 IL15 IL17A IL17F IL17RA IL17RC IL18 IL19 IL1A IL1B IL1R1 IL2 IL21 IL25 IL27 IL31 IL32 IL33 IL34 IL4 IL6 IL6R IL6ST IL7 IL9 ILF3 ILK ILKAP IMMP2L ING1 ING2 ING3 ING5 INHA INHBA INHBB INHBC INHBE INPP5D INS INSR IPO9 IRAK1 IRAK3 IREB2 IRF2 IRF4 IRF8 IRS1 IRS2 ISG15 ISLR ITGA3 ITGA5 ITGA6 ITGA7 ITGA9 ITGAM ITGB1 ITGB1BP1 ITGB2 ITGB3 ITGB4 ITGB6 ITK JADE1 JAM3 JARID2 JMJD1C JMJD6 JPT2 JUN JUND KAT5 KAT7 KCNIP3 KCNJ12 KCNK13 KCTD9 KDM1A KDM2B KDM4A KDM4B KDM4D KDM5B KDR KHDRBS2 KIF11 KIF23 KIF26B KIF4A KIT KL KLF1 KLF10 KLF11 KLF15 KLF16 KLF17 KLF2 KLF3 KLF4 KLF5 KLF7 KLF8 KLF9 KLHL2 KLHL42 KLK1 KLK4 KLRC2 KMT2D KNG1 KRAS KRIT1 KRT17 LAMB1 LAMB2 LAMC1 LAMP2 LAPTM4B LAS1L LATS1 LATS2 LCAT LCN2 LCOR LDB1 LDB2 LDHA LDLR LEF1 LEP LEPR LGALS1 LGALS2 LGALS3 LGALS3BP LGALS8 LGALS9 LGR5 LHX2 LIF LILRB1 LIMS1 LIN28A LIN28B LIPA LIPE LIPG LLGL2 LMNA LMNB1 LMO2 LOXL2 LPIN1 LPL LPXN LRIG2 LRP1 LRP1B LRP2 LRP6 LRPAP1 LRPPRC LRRC32 LRRFIP2 LRRK2 LSS LTBP1 LTF LUM LY6E LY6K LYL1 LYN LYPLA1 MACC1 MACROH2A1 MAFA MAFB MAGEA11 MAGEA4 MAGI2 MAML1 MANF MAP1S MAP2K2 MAP2K3 MAP2K5 MAP2K6 MAP2K7 MAP3K20 MAP3K3 MAP3K7 MAP3K8 MAP4K2 MAPK1 MAPK11 MAPK14 MAPK3 MAPK8 MAPK9 MAPT MARCHF6 MARK4 MAS1 MAT2B MAX MBD2 MBD3 MBP MBTD1 MCAM MCF2 MCF2L MCL1 MCOLN1 MCRS1 MDM2 MDM4 MECOM MECP2 MED15 MED16 MEF2C MEF2D MEMO1 MEN1 MEOX2 MET METTL1 METTL14 METTL16 METTL3 MFAP4 MFAP5 MFGE8 MGAT1 MGAT4A MGLL MIA MIF MINDY3 MLIP MMP12 MMP14 MMP2 MMP8 MMP9 MMUT MNT MOAP1 MORC2 MPRIP MRAS MRTFA MRTFB MSC MSI2 MSRA MST1 MST1R MSTN MSX2 MT3 MTA2 MTA3 MTBP MTDH MTLN MTNR1A MTNR1B MTO1 MTOR MTTP MUC16 MUCL1 MYB MYBL2 MYC MYCN MYF6 MYH9 MYL2 MYL9 MYO6 MYOC MYOCD MYOD1 MYOT MZF1 N4BP1 N4BP2L2 NAB2 NACC2 NAE1 NASP NBEAL2 NBN NCAPG NCOA1 NCOA2 NCOA4 NCOR1 NCOR2 NCR2 NCSTN NDP NDRG2 NDRG3 NDST1 NDUFA13 NDUFAF3 NDUFS1 NDUFS4 NEDD4 NEDD8 NEDD9 NEK10 NEK4 NEK8 NELFA NELFB NELFE NEU3 NEUROG1 NF2 NFAT5 NFATC2 NFATC4 NFE2L2 NFIX NFKB2 NFKBIA NGF NGFR NHERF2 NHLH2 NIBAN2 NKAP NKX2-1 NKX2-3 NKX3-1 NLK NLRC5 NLRP3 NLRX1 NME1 NME3 NOC2L NODAL NOG NOLC1 NOP2 NOP58 NOS1 NOS2 NOS3 NOTCH1 NOTCH2 NOTCH4 NOX1 NOX4 NPC1 NPC2 NPFF NPLOC4 NPPA NPPB NQO1 NQO2 NR0B2 NR1H2 NR1H3 NR1H4 NR1I2 NR2E1 NR3C1 NR3C2 NR4A1 NR4A2 NR4A3 NR5A2 NR6A1 NRAS NREP NRG1 NRG2 NRG4 NRIP1 NRP1 NRXN1 NSA2 NSD2 NSD3 NSRP1 NT5E NTF4 NTN4 NTRK1 NTRK2 NTRK3 NUAK1 NUCKS1 NUCLEOLIN NUDT16L1 NUDT22 NUDT6 NUMB NUMBL NUP205 NUP98 NUPR1 OCLN ODC1 OGA OGDH OGG1 OGT OLA1 OLFM2 OLR1 OR51E1 ORAI1 ORAI3 OSBPL8 OSM OSMR OTUD1 OVOL1 OXSR1 OXT P2RX4 P2RX7 P2RY14 P2RY2 P4HB PADI2 PAFAH1B1 PAGR1 PAK1 PAK4 PALLD PALMD PARK7 PARP1 PARP10 PARPBP PAX3 PAX4 PAX5 PBRM1 PBX1 PBX2 PCBP2 PCBP4 PCDH9 PCDHB14 PCGF1 PCSK9 PCYT2 PDCD5 PDE3A PDE3B PDE4A PDE6B PDGFB PDGFRA PDGFRB PDIA3 PDLIM1 PDLIM2 PDLIM5 PDPK1 PDX1 PDZD2 PECAM1 PELP1 PEMT PER1 PER2 PER3 PES1 PEX2 PF4 PFKFB3 PFN1 PGAM1 PGF PGK1 PGR PHACTR1 PHB1 PHF1 PHLPP1 PI16 PIAS1 PIERCE1 PIK3C3 PIK3CA PIK3CB PIK3CG PIK3R1 PIM1 PIN1 PINK1 PITX2 PKD1 PKIA PKM PKNOX1 PKNOX2 PKP2 PLA2G4A PLAC1 PLAC8 PLAU PLAUR PLCD1 PLCG1 PLCG2 PLCL1 PLCL2 PLD1 PLEK2 PLEKHA1 PLEKHA2 PLEKHH2 PLEKHM1 PLEKHO2 PLIN1 PLIN2 PLIN3 PLIN5 PLK1 PLN PLOD1 PLPP3 PLSCR1 PLXDC2 PMEPA1 PML PMP22 PMS2 PMVK PNKD PNN PNO1 PNPLA2 POGLUT3 POLDIP2 POLDIP3 POLE2 POLR2A POLR3G POMC PON1 POR POSTN POU2AF1 POU2F1 POU2F2 POU3F1 POU5F1 PPARA PPARD PPARG PPARGC1A PPBP PPIB PPIF PPM1A PPM1D PPM1E PPP1CA PPP1CC PPP1R13B PPP1R13L PPP1R15B PPP1R1B PPP1R3A PPP1R3C PPP1R9B PPP2CA PPP2R2A PPP2R5B PPP2R5E PPP3CB PPP5C PRCC PRDM1 PRDM16 PRDM4 PRDX1 PRDX2 PREB PRELP PREX1 PRIMA1 PRKAA1 PRKAA2 PRKACA PRKAG3 PRKAR1A PRKCA PRKCB PRKCD PRKCE PRKCH PRKCI PRKCQ PRKCZ PRKDC PRKG1 PRKN PRL PRNP PROC PROCR PROM2 PROP1 PRPF19 PRR11 PRR13 PRRX1 PRTN3 PSEN1 PSEN2 PSG1 PSMC5 PSMD10 PSME3 PTAFR PTBP3 PTEN PTGER3 PTGER4 PTGES PTGES3 PTGS1 PTGS2 PTH PTH1R PTHLH PTK2 PTOV1 PTP4A1 PTPMT1 PTPN11 PTPN23 PTPN3 PTPN6 PTPRB PTPRC PTPRF PTPRJ PTPRU PTS PTTG1 PTTG1IP PTX3 PUM1 PVALB PXDN PYGL PYHIN1 QKI RAB11FIP1 RAB4A RAC1 RAC2 RAC3 RACK1 RAD21 RAD21L1 RAD51 RAD9A RADIL RAI14 RALB RALBP1 RALGAPB RALGDS RAMP3 RANBP2 RANBP3L RAP1A RAP1GAP RAPGEF1 RAPGEF3 RAPGEF4 RARA RARB RARG RASSF1 RASSF3 RASSF5 RASSF6 RASSF7 RB1 RB1CC1 RBBP5 RBBP8 RBCK1 RBL1 RBM14 RBM17 RBM5 RBP4 RBPJ RCE1 RDH16 RECK RELA RELB REM2 REN RET RETN RFFL RFX5 RFXAP RGL1 RGMA RGS1 RGS10 RGS2 RGS5 RHBDD1 RHEB RHO RHOA RHOB RHOBTB2 RHOC RHOH RHPN2 RIC8B RIPK1 RNASEH2A RND3 RNF11 RNF111 RNF126 RNF144B RNF2 RNF20 RNF31 RNF34 RNMT ROCK2 ROR1 ROR2 RORA RORC RPL11 RPL13A RPL22 RPL37 RPL9 RPLP0 RPRD1A RPS19 RPS20 RPS29 RPS4Y1 RPS6KB1 RPTOR RRM2 RRM2B RRP1B RUNX1 RUNX2 RUNX3 RXRA RXRB RXRG RYBP RYR2 S100A10 S100A2 S100A4 S100A8 S100A9 S100B S100P S1PR1 SAFB SAFB2 SALL2 SALL4 SATB1 SATB2 SAV1 SBDS SCARB1 SCD SCGB3A2 SCLY SCML2 SCN1A SCN1B SCNN1A SCUBE3 SDC1 SDC2 SDCBP SDF4 SDHA SEC23B SEL1L SELP SELPLG SEMA3D SEMA4D SEMA6C SENP1 SENP3 SENP8 SEPTIN11 SERBP1 SERPINA1 SERPINA6 SERPINB3 SERPINB5 SERPINB7 SERPINE1 SERPINF1 SERPINH1 SERTAD1 SESN2 SETD2 SETDB1 SF3B4 SFRP1 SFRP4 SFTPA1 SFTPD SGK1 SGO2 SGPL1 SH3GL1 SH3KBP1 SHC1 SHH SHOC2 SHOX SIAH1 SIAH2 SIGLEC1 SIGLEC8 SIPA1 SIRT1 SIRT3 SIRT4 SIRT6 SIVA1 SIX1 SIX2 SKI SKIL SKP2 SLC12A6 SLC13A5 SLC14A2 SLC17A7 SLC1A5 SLC22A5 SLC25A13 SLC29A1 SLC2A1 SLC39A8 SLC3A2 SLC47A1 SLC48A1 SLC7A11 SLC9A3 SLCO1B3 SMAD2 SMAD3 SMAD4 SMAD6 SMAD7 SMARCA5 SMARCB1 SMARCC1 SMARCD1 SMARCD3 SMC1B SMC3 SMO SMOC2 SMPD1 SMURF2 SMYD3 SNAI1 SNAI2 SNAP23 SNCA SNRK SNRPA1 SNTB1 SNW1 SNX6 SNX9 SOAT1 SOCS3 SOD1 SOD2 SORL1 SORT1 SOX10 SOX17 SOX2 SOX4 SOX5 SOX6 SOX7 SOX9 SP100 SP110 SP2 SP3 SP4 SPAG9 SPARC SPDEF SPHK1 SPI1 SPNS2 SPOCK1 SPOCK2 SPOP SPP1 SPRED2 SPTLC2 SPZ1 SRA1 SRC SRCAP SREBF2 SRF SRGAP1 SRPK2 SRSF1 SRSF2 SSB SSBP1 SSH1 SSRP1 ST6GALNAC1 ST8SIA1 STAG3 STAR STARD3 STARD5 STAT1 STAT3 STAT5A STAT5B STAT6 STC1 STEAP1 STIM1 STK11 STK16 STK17A STK26 STK3 STK38L STK40 STMN1 STRAP STS STUB1 STX12 STX6 STXBP4 SUB1 SULF2 SULT1E1 SUMO2 SUPT16H SUV39H1 SUZ12 SYF2 SYK SYNCRIP SYNJ1 SYNM TAB1 TADA3 TAF4 TAFAZZIN TAL1 TAPBP TARBP2 TARDBP TASL TASP1 TBK1 TBX5 TCF12 TCF21 TCF3 TCF7 TCHP TCL1A TCOF1 TEAD2 TEAD3 TEAD4 TELO2 TERF1 TERF2IP TERT TESC TET1 TET2 TET3 TEX11 TF TFAP2A TFAP2C TFAP4 TFE3 TFPI2 TFRC TG TGFB1 TGFB1I1 TGFB2 TGFBI TGFBR1 TGFBR2 TGFBR3 TGM2 TGS1 THBD THBS1 THRA THRB THY1 TIA1 TIAM2 TICAM2 TIMP1 TIMP2 TIMP3 TIMP4 TJP1 TLCD3A TLN1 TLN2 TLR2 TMEM106B TMEM106C TMOD1 TMPRSS6 TMSB4X TMT1A TMT1B TNC TNF TNFAIP3 TNFAIP6 TNFRSF10D TNFRSF13B TNFRSF18 TNFRSF1A TNFRSF1B TNFRSF8 TNFSF10 TNFSF12 TNFSF13B TNFSF15 TNIP1 TNK1 TNS1 TOB1 TOB2 TOP3A TOPORS TP53 TP53BP2 TP53INP1 TP63 TP73 TPM1 TPM2 TRA TRA2B TRAF2 TRAF7 TRAPPC1 TRD TREM2 TRERF1 TRG TRH TRIB3 TRIM2 TRIM24 TRIM25 TRIM3 TRIM31 TRIO TRIP13 TRMT13 TRNAU1AP TRPC1 TRPM7 TRPV4 TRRAP TSC1 TSC2 TSC22D1 TSC22D3 TSG101 TSHZ3 TSKU TSLP TSPAN10 TSPAN14 TSPAN15 TSPAN17 TSPAN33 TSPAN5 TSPO TSPYL2 TTC39B TTC5 TTN TUBB3 TUBB4A TUBG1 TUSC3 TWF1 TWIST1 TWIST2 TWNK TXN TXN2 TXNDC5 TXNIP TXNRD1 TYK2 TYRO3 TYROBP U2AF2 UBA3 UBD UBE2D3 UBE2E1 UBE2E2 UBE2I UBE3A UBE4B UBQLN2 UBR5 UCP1 UFD1 UGCG UIMC1 ULK2 ULK4 UPF1 URGCP USP1 USP11 USP19 USP2 USP22 USP24 USP28 USP35 USP36 USP37 USP39 USP42 USP7 UTP11 UVRAG VAMP3 VANGL1 VASH2 VAV1 VAV2 VAV3 VCAM1 VCAN VCP VDR VEGFB VENTX VGLL3 VHL VIM VIP VIPAS39 VLDLR VPS18 VSX2 VTN VWF WAPL WARS1 WDR13 WDR4 WDR5 WDR73 WDR77 WDR82 WDTC1 WNK3 WNT1 WNT16 WNT3A WNT4 WNT5A WNT5B WT1 WWC1 WWP2 WWTR1 XDH XIAP XPO1 XPO7 XRCC6 YAP1 YBX1 YBX3 YEATS4 YES1 YOD1 YTHDC1 YTHDF1 YTHDF2 YY1 ZBED2 ZBTB16 ZBTB17 ZBTB32 ZBTB33 ZBTB49 ZBTB5 ZBTB7C ZBTB8A ZC3H12A ZC3H12C ZC3H13 ZC3HAV1 ZDHHC3 ZEB1 ZEB2 ZFAT ZFYVE16 ZIC1 ZIC2 ZMAT3 ZMPSTE24 ZMYND10 ZNF106 ZNF140 ZNF148 ZNF202 ZNF276 ZNF281 ZNF282 ZNF32 ZNF322 ZNF346 ZNF365 ZNF366 ZNF451 ZNF507 ZNF652 ZNF667 ZNF768 ZUP1 ZXDC ZYX
Column: 40478_2025_2112_MOESM3_ESM.xlsx-Upstream-Upstream_Regulator

Genes (1891): AATF ABCA1 ABCB7 ABCC1 ABHD5 ABL2 ACAT1 ACAT2 ACE ACE2 ACER3 ACKR1 ACOT12 ACOT13 ACOX1 ACSL1 ACSL4 ACTA2 ACTC1 ACTL6A ACTN4 ACTR2 ACVR1 ACVR2B ACVRL1 ADA ADAM10 ADAM12 ADAM15 ADAM19 ADAM32 ADAM9 ADAMTS12 ADAMTS13 ADAMTS9 ADCY1 ADCY2 ADCYAP1R1 ADGRE2 ADGRL2 ADH5 ADIPOQ ADIPOR2 ADM ADORA2A ADRA1A ADRA1B ADRA1D ADRA2B AEBP1 AFAP1 AFM AGAP2 AGO3 AGO4 AGTR1 AHNAK AHR AIM2 AIP AIRE AKAP1 AKIRIN2 AKR1B1 AKR1B10 AKT2 ALB ALDH1A2 ALDH2 ALDH3A1 ALDH3A2 ALKBH5 ALOX15 ALOX5 ALPL ALYREF AMBN AMER1 AMOT AMOTL1 AMOTL2 ANGPT1 ANGPTL2 ANGPTL3 ANKH ANKS6 ANP32E ANTXR1 ANTXR2 ANXA1 ANXA2 ANXA5 ANXA6 AP1M1 AP2A2 AP2B1 AP2M1 APAF1 APCS APH1A API5 APLNR APOBEC3B APOM ARAF ARF1 ARG2 ARHGAP1 ARHGAP31 ARHGAP5 ARHGEF1 ARHGEF11 ARHGEF2 ARID1A ARID1B ARID2 ARID4B ARL13B ARL3 ARL6IP1 ARMC10 ARRB1 ASCL2 ASGR1 ATAD2 ATAD3A ATE1 ATF1 ATF2 ATF3 ATG5 ATG7 ATIC ATOX1 ATP2A2 ATP6AP2 ATP6V0A1 ATP6V0A2 ATP6V1C2 AXL AZGP1 BAD BAG1 BAG2 BAG6 BAIAP2L1 BAK1 BANP BBC3 BBLN BCAP31 BCAR1 BCAR3 BCAS2 BCL11B BCL2L1 BCL2L12 BCL6 BCL6B BCLAF1 BCOR BDKRB1 BEST4 BGLAP BGN BIRC5 BLACAT1 BLK BLM BLVRA BMI1 BMPR1A BMPR1B BMPR2 BOP1 BRAF BRCA1 BRCA2 BRD2 BRF1 BRIP1 BRMS1 BSCL2 BSG BTG2 BTRC BUB3 BUD31 C1QTNF6 C3AR1 CABLES1 CACNA1A CACNA1C CALB1 CALCA CALCB CALCOCO1 CALCR CALR CAMK4 CAMKK2 CANX CAPN6 CAPNS1 CARM1 CASP1 CASP3 CASP4 CASP7 CAV1 CAV2 CAVIN1 CBFA2T3 CBFB CBL CBLC CBX7 CCBE1 CCDC12 CCDC62 CCDC80 CCDC88C CCL18 CCN3 CCN5 CCNA2 CCND2 CCNDBP1 CCNH CCNI CCR1 CCT5 CD164 CD24 CD274 CD40LG CD5L CD99 CDC25B CDC27 CDC42 CDC42BPB CDC73 CDCA2 CDCP1 CDH1 CDH13 CDH16 CDH17 CDHR1 CDK2 CDK20 CDK5 CDK5R1 CDK5R2 CDK5RAP2 CDK9 CDKN1A CDKN1C CDKN2A CDKN2AIP CDR2 CDT1 CDX1 CEACAM1 CEBPE CEL CELA1 CELA2A CERT1 CFB CFD CFH CFHR3 CFI CFL1 CFLAR CGGBP1 CHADL CHCHD2 CHD4 CHD5 CHEK2 CHI3L1 CHIT1 CHRNA4 CHRNA5 CIDEC CINP CIP2A CISH CKAP4 CLCA2 CLCN5 CLDN1 CLDN2 CLDN5 CLDN7 CLEC12A CLEC2D CLEC4A CLEC4G CLEC4M CLIC4 CLOCK CLTC CLUH CMTR1 CNOT3 CNOT6 CNOT7 CNR1 CNR2 CNTF COL1A1 COL1A2 COL3A1 COL4A3 COL7A1 COL9A1 COLQ COMP COPS5 CORO6 COX6A2 CPXM1 CR1 CREB3L1 CREM CRISP3 CRK CRP CRTAP CRYAB CSDE1 CSF2 CSF3 CSNK1A1 CSNK1E CSNK2A1 CTBP1 CTBP2 CTCF CTDSP1 CTF1 CTH CTNNAL1 CTNNBIP1 CTPS1 CTSB CTSD CTSE CTSK CTSS CUEDC2 CUL4A CUL7 CUL9 CUX1 CX3CL1 CX3CR1 CXCL14 CXCL8 CXCR1 CXCR3 CXCR4 CXXC1 CXXC4 CYB561A3 CYFIP1 CYGB CYLD CYP19A1 CYP1A1 CYP1A2 CYP1B1 CYP27A1 CYP27B1 CYP2C9 CYP2E1 CYP3A4 CYP4A11 CYP4F2 CYP8B1 CYRIA CYRIB DAB1 DAB2 DAB2IP DACH1 DACT1 DACT3 DAPK3 DAXX DAZ2 DCN DDIT3 DDR1 DDR2 DDX21 DDX24 DDX3X DDX4 DDX5 DEF6 DES DESI2 DGAT2 DHCR24 DHX29 DHX8 DHX9 DIABLO DICER1 DIRAS2 DIRAS3 DISC1 DKC1 DKK1 DKK2 DLC1 DLGAP1 DLL1 DLL3 DLL4 DMD DMP1 DMTF1 DNAH8 DNAJA2 DNAJA4 DNAJB4 DNAJB6 DNASE1L3 DNASE2 DNM1 DNMT3A DPH1 DPP4 DPP9 DPY30 DPYSL2 DR1 DRD5 DROSHA DSTYK DUOX2 DUOXA1 DUSP1 DUSP10 DUSP6 DUSP9 DYNC1H1 DYNLL1 DYNLRB1 DYRK1A DYSF E2F2 E2F5 EAF2 EBF4 EBI3 ECM1 ECSIT ECT2 EDN3 EEF1A1 EEF1G EEF2K EFEMP1 EFEMP2 EFNA1 EFNA2 EFNA3 EFNA4 EFNA5 EGR2 EGR3 EHF EHMT1 EHMT2 EID2 EIF2A EIF2B1 EIF2B5 EIF2S1 EIF3A EIF3E EIF3I EIF4B EIF4EBP1 EIF4G2 EIF4H EIF5A ELANE ELAVL1 ELF3 ELF4 ELK1 ELK3 ELL ELOA ELOVL3 EMP2 ENG ENPP1 ENTPD2 EPCAM EPOR EPRS1 ERAP1 ERBB3 ERBB4 ERBIN ERCC1 ERCC4 ERCC6 ERO1A ESR1 ESR2 ETV1 ETV3 ETV5 EXO1 EXOC3L1 EXOSC3 EXT1 EZH2 EZR F13B F2RL1 F7 FA2H FABP3 FABP4 FADD FAF1 FAIM2 FAM117B FAM120B FAM3B FAM3C FANCA FANCD2 FAS FASN FASTKD4 FAT1 FBF1 FBN1 FBXL12 FBXL17 FBXL5 FBXO31 FBXO4 FBXO45 FBXW7 FDX1 FECH FEM1A FGF1 FGF13 FGF19 FGF21 FGF4 FGF7 FGF9 FGFR1 FGFR2 FGFR3 FGFR4 FH FHIT FKBP1A FKBP5 FKBPL FLNA FLOT1 FLT1 FLT3 FNDC3B FNIP1 FOLR1 FOSB FOSL1 FOSL2 FOXD3 FOXF1 FOXG1 FOXL1 FOXO1 FOXO3 FOXO4 FOXP3 FOXQ1 FRMD6 FSCN1 FST FSTL1 FSTL3 FTMT FZD2 FZD5 FZD6 FZD8 G6PC3 GABARAP GABARAPL1 GABARAPL2 GABBR1 GABBR2 GADD45G GADD45GIP1 GAL3ST1 GALNT3 GALR1 GALR2 GAPDH GART GAS1 GAS2 GAS7 GATA3 GATA4 GATA6 GBP2 GCH1 GDF10 GDF11 GDF15 GFAP GFI1 GFM1 GFPT2 GH1 GHR GIPC1 GJA1 GLA GLI1 GLI2 GLIPR2 GLO1 GLP1R GLS GLUL GMFB GMFG GNA14 GNA15 GNAI2 GNB2 GNL1 GNL2 GNL3L GNMT GOLM1 GPAM GPBAR1 GPC3 GPC6 GPD1 GPER1 GPLD1 GPR119 GPR151 GPR15LG GPR174 GPR35 GPS2 GPX1 GPX8 GRHL2 GRIN1 GRK3 GRM5 GRPR GSE1 GSK3B GSTM5 GTF2I GTPBP4 GYS2 H2AZ1 H3C6 HAND2 HAPLN1 HAS3 HASPIN HAVCR2 HBB HBP1 HDAC1 HDAC2 HDAC3 HDAC4 HDAC6 HDAC7 HDAC8 HDGF HECTD2 HERC3 HES1 HES6 HEXIM1 HFE HHEX HIC1 HIPK2 HJURP HLA-DQB1 HLTF HMGA2 HMGB2 HMGCR HMMR HMOX1 HNF4A HNRNPAB HNRNPK HNRNPLL HNRNPR HOXA3 HOXA4 HOXA5 HOXA7 HOXA9 HOXB13 HOXD10 HOXD3 HP HP1BP3 HPGD HPS1 HSD17B3 HSF1 HSPA5 HSPA9 HSPG2 HTATIP2 HTR1A HTR1E HTR2A HTR7 HTT HUNK HVCN1 HYAL1 IBSP ICAM1 ICMT ID2 ID3 ID4 IDH1 IDH2 IFI30 IFNA14 IFNA4 IFNE IFNGR1 IFNL2 IFNLR1 IFRD1 IFT80 IGF2BP1 IGF2BP3 IGFBP2 IGFBP3 IGFBP5 IGFBP7 IKZF2 IL10 IL10RA IL11RA IL17B IL18 IL19 IL22RA2 IL25 IL27RA IL2RG IL36G IL6ST IL7 IL9 ILK IMMP2L IMMT ING1 ING2 ING3 ING4 ING5 INHA INHBB INPP5D INS IQGAP1 IQGAP2 IRAK3 IRAK4 IRF4 IRF6 IRF9 IRS1 IRS2 IRX2 ISG15 ISLR ISX ITGA3 ITGA5 ITGA7 ITGA9 ITGAM ITGB1 ITGB1BP1 ITGB3 ITGB4 ITGB8 ITPR2 JADE1 JAG2 JAK1 JAM3 JARID2 JMJD6 JPT2 KAT2A KAT2B KAT5 KAT6A KAT7 KAT8 KCNIP3 KCNJ12 KCNK13 KCNK9 KCTD9 KDM1A KDM3B KDM4A KDM4B KDM4D KDM6B KEAP1 KHDRBS2 KIF15 KIF18B KIF23 KIF26B KIF4A KIRREL1 KIT KLF10 KLF11 KLF15 KLF16 KLF17 KLF5 KLF7 KLF8 KLHL2 KLHL42 KLK1 KLK4 KLRC2 KNG1 KRAS KRIT1 KRT10 KRT17 L2HGDH LAMB1 LAMC1 LAS1L LASP1 LATS1 LATS2 LCAT LDB1 LDB2 LDHA LDLR LEF1 LEPR LETMD1 LGALS3BP LGALS8 LGALS9 LHX1 LIF LILRB1 LIMS2 LIPE LLGL2 LMNA LMNB1 LMO2 LOXL2 LPA LPAR2 LPIN1 LPL LRIG2 LRP1 LRP1B LRP2 LRP4 LRP6 LRP8 LRPAP1 LRRC32 LRRFIP2 LRRK2 LSP1 LSS LTBR LUM LY6E LY6K LYN MACC1 MACROH2A1 MAD2L2 MAFA MAGEA4 MAGED1 MAML1 MAML2 MAML3 MAOA MAP2K3 MAP2K4 MAP2K5 MAP2K6 MAP2K7 MAP3K21 MAPK1 MAPK11 MAPK12 MAPK13 MAPKAP1 MARCHF3 MARK4 MAS1 MAT2A MAT2B MATK MAZ MBD2 MBTD1 MC3R MCAM MCF2 MCF2L MCL1 MCM10 MCOLN1 MCRS1 MDK MDM2 MDM4 MECOM MECP2 MED1 MED15 MED16 MEFV MEMO1 MEN1 METTL1 METTL14 METTL16 MEX3A MFAP4 MFAP5 MFGE8 MGA MGAT1 MGAT4A MGLL MGP MIA MIB1 MIB2 MKI67 MKNK2 MLH1 MLST8 MLX MLXIPL MMP12 MMP14 MMP2 MMP9 MMUT MNT MOAP1 MORC2 MOV10L1 MRAS MRPS18B MSC MSH2 MSI2 MSRA MST1 MST1R MSTN MSX2 MTBP MTDH MTLN MTO1 MTOR MTTP MTUS1 MUC3A MUC4 MUCL1 MYBL2 MYCN MYF6 MYH10 MYH9 MYL2 MYL9 MYOC MYOCD MYOG N4BP2L2 NAB2 NAE1 NAGLU NAP1L1 NASP NBEAL2 NBN NBR1 NCAPG NCOA1 NCOA4 NCOA5 NCOR1 NCOR2 NCR2 NDRG1 NDST2 NDUFAF3 NDUFS1 NEDD4 NEDD9 NEK10 NEK2 NEK4 NEK7 NEK8 NELFB NEUROD4 NEUROG1 NF2 NFATC4 NFE2L3 NFIX NFKBIA NFYA NFYB NGEF NGFR NGLY1 NHERF1 NHERF2 NHLH2 NIBAN2 NKX2-1 NKX2-3 NLGN1 NLK NLRP12 NLRP3 NLRX1 NME3 NNMT NOC2L NODAL NOG NOP58 NOS2 NOS3 NOTCH1 NOTCH2 NOTCH4 NPC1L1 NPC2 NPPA NPPB NQO2 NR0B1 NR1H2 NR1H3 NR1H4 NR1I2 NR1I3 NR2C2 NR2E1 NR2F1 NR3C1 NR4A1 NR4A2 NR4A3 NRF1 NRG2 NRIP1 NRP1 NRP2 NSA2 NSD2 NSD3 NSRP1 NT5E NTRK1 NTRK2 NTRK3 NUAK1 NUCKS1 NUDT16L1 NUDT22 NUMB NUP205 NUP98 OBP2B OCLN ODC1 OGA OGT OLA1 OPRK1 OR51E1 ORAI3 OSBPL8 OTUB1 OTUD1 OTX2 OVOL1 OXT P2RX4 P2RY1 PADI2 PAFAH1B1 PAIP1 PAK1 PAK4 PALLD PAPPA PARK7 PARP10 PARP14 PAX3 PAX5 PAX7 PAXIP1 PBRM1 PBX1 PCBP2 PCBP4 PCGF2 PCM1 PCSK9 PCYT2 PDCD10 PDCD5 PDE3A PDE4A PDE4D PDE6B PDGFC PDGFD PDGFRA PDGFRB PDIA3 PDLIM1 PDLIM2 PDLIM7 PDX1 PDYN PDZD2 PEBP4 PECAM1 PELP1 PEMT PER1 PER2 PES1 PEX2 PEX5 PFKP PFN1 PGAM1 PGF PGK1 PGR PGRMC1 PHACTR1 PHF1 PHIP PIERCE1 PIK3C3 PIK3CA PIK3CG PIK3R2 PIN1 PITX2 PIWIL2 PKD2 PKIA PKM PKNOX2 PKP2 PLA2G2D PLAC1 PLAC8 PLAT PLCD1 PLCG1 PLCG2 PLEC PLEK2 PLEKHH2 PLIN1 PLIN2 PLK1 PLK3 PLN PLOD1 PLPP3 PLSCR1 PLXDC2 PML PMP22 PMS2 PMVK PNO1 PNPLA2 PNPLA8 PODXL POLDIP2 POLDIP3 POLE2 POLG2 POLR2A POLR2M POLR3G PON1 PORCN POSTN POU2F1 PPARA PPARGC1A PPARGC1B PPBP PPDPF PPIB PPID PPIG PPM1A PPM1D PPM1E PPP1CA PPP1R13B PPP1R13L PPP1R3A PPP2CA PPP2R5B PPP2R5E PPP3CA PPP3CB PPP4C PPP5C PRAME PRCC PRDM1 PRDM16 PRDM4 PREB PRELP PRKAA2 PRKAG3 PRKAR1A PRKAR2A PRKCB PRKCE PRKCH PRKCI PRKCQ PRKCZ PRKDC PRKG1 PRKN PRLR PRMT2 PRMT6 PRMT7 PRNP PROC PROK1 PROKR1 PROKR2 PRPF19 PRR11 PRR13 PRSS8 PRTN3 PSAP PSEN1 PSEN2 PSENEN PSMB9 PSMC3IP PSMD10 PSMD14 PSMD4 PTBP3 PTEN PTGER4 PTGES3 PTGS2 PTH1R PTK2 PTK2B PTOV1 PTP4A1 PTPMT1 PTPN11 PTPN22 PTPN23 PTPN6 PTPRB PTPRC PTPRF PTPRU PTS PTTG1 PTTG1IP PTX3 PVALB PXDN PXN PYCR1 PYGL PYHIN1 RAB11FIP1 RAB27A RAB7B RABGEF1 RAC2 RAC3 RACGAP1 RACK1 RAD21 RAD9A RADIL RAG1 RAI14 RALB RALBP1 RALGDS RAMP3 RANBP2 RANBP3L RAP1A RAP1GAP RAPGEF3 RAPGEF4 RARA RARG RASAL2 RASSF1 RASSF3 RASSF5 RASSF6 RASSF7 RB1 RB1CC1 RBBP5 RBBP8 RBCK1 RBL1 RBM17 RBMS1 RBMS3 RBPJ RC3H2 RCE1 RDH16 RECK RELN REM2 RFFL RFX5 RFXANK RFXAP RGMA RGMB RGS2 RGS6 RHBDD1 RHO RHOBTB2 RHOC RHOH RIPK1 RNASEH2A RNASEL RND3 RNF11 RNF111 RNF126 RNF144B RNF146 RNF17 RNF187 RNF2 RNF20 RNF34 RNMT ROCK1 ROR2 RPL11 RPL13A RPL37 RPL9 RPLP0 RPRD1A RPRD1B RPS19 RPS20 RPS4Y1 RPS6KB2 RPTOR RRAD RRM2 RRM2B RRP1B RSU1 RTCB RUNX1 RXRA RXRG S100A11 S100A4 S100A8 S100P S1PR4 SAA1 SAFB2 SALL2 SALL4 SAMD4A SASH1 SAT1 SATB1 SBDS SCAP SCARB1 SCD SCGB3A2 SCLY SCML2 SCN1A SCN1B SCNN1A SCRIB SCUBE3 SDC2 SDHA SELENOK SELENOP SELL SELP SELPLG SEMA3D SEMA4D SEMA6A SEMA6C SENP7 SEPTIN9 SERBP1 SERPINA1 SERPINA6 SERPINB7 SERPINE1 SERPINF1 SERPINH1 SERTAD1 SETD1A SETD2 SETDB1 SF1 SF3B4 SFRP4 SFTPC SGK1 SGO2 SGPL1 SH2D5 SH3GL1 SH3KBP1 SHC1 SHCBP1 SHOC2 SHOX SIGLEC8 SIGMAR1 SIPA1 SIRT4 SIX1 SIX2 SIX3 SKI SKIL SKP2 SLC12A6 SLC13A5 SLC16A1 SLC1A5 SLC20A2 SLC22A5 SLC25A13 SLC29A1 SLC2A1 SLC39A4 SLC39A8 SLC3A2 SLC47A1 SLC48A1 SLC6A4 SLC9A3 SLCO1B3 SLPI SLU7 SMAD5 SMAD6 SMAD7 SMARCA1 SMARCC1 SMARCD1 SMC3 SMOC2 SMPD1 SNAI1 SNAI2 SNCA SNIP1 SNRK SNRPA1 SNRPB SNTB1 SNW1 SNX1 SOAT1 SOAT2 SOCS3 SOD1 SOD2 SORCS3 SOX10 SOX15 SOX17 SOX21 SOX6 SOX7 SP100 SP110 SP2 SP3 SP4 SPAG9 SPARC SPHK2 SPIC SPNS2 SPOCK1 SPOCK2 SPOP SPRED2 SPRY1 SPRY4 SPTAN1 SPTLC2 SPZ1 SQSTM1 SRA1 SRCAP SRGAP1 SRGN SRPK2 SRSF2 SSH1 SSPN SSRP1 ST6GAL1 ST6GALNAC1 ST8SIA1 STAMBP STAP2 STARD3 STARD5 STAT2 STAT5A STAT6 STEAP1 STEAP3 STK11 STK16 STK24 STK26 STK3 STK38L STK40 STRAP STRN STUB1 STX12 STX18 STX2 STXBP4 SUCNR1 SUFU SULF1 SULT1E1 SUMO2 SUMO3 SUPT16H SUPT5H SYF2 SYK SYNCRIP SYNM SYT11 TAB1 TAC1 TACC3 TADA3 TAF4B TAF7 TAL1 TAPBP TBP TBX5 TCF12 TCF21 TCF4 TCF7 TCL1A TCP1 TDRD3 TEAD2 TEAD3 TELO2 TENM1 TERF1 TERF2 TERF2IP TESC TET1 TET2 TET3 TEX11 TFAP2A TFAP2C TFAP4 TFCP2 TFDP1 TFE3 TFF2 TFPI TFPI2 TFRC TGFB1I1 TGFB2 TGFBR1 TGFBR3 THAP11 THBS1 THPO THRB TIA1 TIAM2 TICAM2 TIMP1 TIMP2 TIMP4 TJP1 TKT TLCD3A TLN1 TLN2 TMEM106B TMEM120A TMPRSS6 TMSB4X TMT1A TMT1B TMTC3 TNC TNFAIP6 TNFRSF1A TNFRSF8 TNFSF10 TNFSF15 TNIK TNIP1 TNK1 TNRC6A TOB1 TOB2 TOP3A TOPORS TOX2 TP53 TP53BP2 TP53INP1 TP63 TPPP2 TRA2B TRAF6 TRD TRERF1 TRG TRIM14 TRIM2 TRIM28 TRIM29 TRIM31 TRIM33 TRIM38 TRIM72 TRIP13 TRMT13 TRNAU1AP TROAP TRPC1 TRPM7 TRPS1 TRPV6 TRRAP TSC1 TSC22D1 TSC22D3 TSPO TSPYL2 TTC39B TTC5 TTN TTYH1 TUBB3 TUBB4A TUBG1 TUSC3 TXN TXN2 TXNDC5 TXNIP TYMS TYRO3 TYROBP U2AF2 UBA6 UBA7 UBAP1 UBD UBE2D3 UBE2E1 UBE3A UBE4B UBQLN1 UBR1 UBR2 UCP1 UIMC1 ULBP1 UPF1 URGCP USP1 USP13 USP2 USP21 USP22 USP26 USP28 USP35 USP42 USP7 UTS2R VASN VAV3 VCAM1 VCAN VCL VCP VDR VEGFB VEGFC VENTX VGLL3 VGLL4 VIP VIPAS39 VLDLR VPS18 VTCN1 VTN VWF WAPL WDR13 WDR4 WDR48 WDR5 WDR73 WDR82 WDTC1 WFS1 WNK1 WNT4 WNT5A WNT5B WNT7B WT1 WWC1 WWTR1 XDH XIAP XPO1 XPO7 XRCC5 YBX1 YBX3 YEATS4 YES1 YOD1 YTHDF1 YTHDF2 YWHAB YY1 ZBED2 ZBTB16 ZBTB33 ZBTB48 ZBTB49 ZBTB5 ZBTB7C ZBTB8A ZC3H12A ZC3H12C ZC3HAV1 ZDHHC2 ZDHHC3 ZDHHC9 ZEB1 ZEB2 ZFHX3 ZFP42 ZFYVE16 ZG16B ZIC1 ZIC2 ZMIZ1 ZMIZ2 ZMPSTE24 ZMYND10 ZMYND8 ZNF106 ZNF140 ZNF148 ZNF202 ZNF276 ZNF281 ZNF282 ZNF32 ZNF322 ZNF346 ZNF365 ZNF395 ZNF451 ZNF507 ZNF652 ZNF91 ZUP1 ZYX
Column: 40478_2025_2112_MOESM5_ESM.xlsx-Upstream-Upstream_Regulator

Paper: PMC12461976 (part 1 of 2)
